Gene lists read by software from the paper's tables and supplementary files (Rummagene). Names were converted to human gene symbols, whatever the organism studied; row order is not kept.

Genes (56): PTGDS, RIN3, MRPL21, HELZ2, GPSM3, OMD, STK17B, VSIR, RARRES2, CTHRC1, TPM2, SLC34A3, MXRA5, TMC4, ITPR1, CD99, RBPMS, PKP2, POLB, MTA2, SPTLC1, CRBN, GUSB, HTRA1, MED14, COL11A1, ADPRH, SETMAR, SCAF4, CHPF, TMT1B, TRAPPC11, MARCKS, ZFPL1, MSI2, B3GNT3, RBM3, MAOB, PSAP, C1QTNF3, NUCKS1, RPRD1A, TPSAB1, FBLN2, HBG2, CNNM3, POFUT1, CYFIP2, SAA2, DPM3, PCOLCE, MCM6, MTG1, PXDN, ZNF318, HPGDS
Column: Table_2.xlsx-differentially_expressed_pro-Gene_name
Caption: Click here for additional data file

Paper: PMC7947874
